Paper: PMC11788653
Source: Rummagene, which extracts columns of genes from supplementary tables. Genes are given as human symbols even where the study used another organism, and not in the table's order.

Column: ccr-24-1948_supplementary_tables_s1-s17_suppts1-ts17.docx-5-gene
Genes (23): KRAS, MET, NOTCH3, MAP3K1, EGFR, RNF43, PTEN, ALK, AKT1, MLH1, MSH2, TSC2, MAP2K4, SRC, PDGFRB, NOTCH2, TP53, SOS1, DOT1L, FGFR1, SMARCA4, AXL, PIK3CA

Column: ccr-24-1948_supplementary_tables_s1-s17_suppts1-ts17.docx-6-gene
Genes (147): PPP2R1A, FH, EPOR, PIK3CB, CYSLTR2, ASXL1, MAP3K1, ATRIP, RAD51B, NOTCH2, SMARCA4, AKT3, RIF1, TERT, DDR1, ERBB2, RB1, U2AF1, RAF1, NBN, RYK, EPHB1, FGF19, NTRK3, FGF23, CALR, FANCE, ARAF, FLT4, FLT1, FGF6, BRCA2, CCND1, JAK3, PIK3CD, EPCAM, CRLF2, TOP2A, EPHA7, FGFR2, CDK12, PTEN, MAST1, FZR1, GNA11, POLE, CHEK1, NOTCH4, PARP1, MDM4, FANCD2, MYC, BTK, YAP1, PRKACA, PIK3CA, SDHA, DAXX, DDX41, KDR, NPM1, RUNX1, NOTCH3, ZNF384, RNF43, DDR2, AURKA, PDGFRA, FLT3, NGFR, CDK4, FANCA, VEGFA, KIT, CSF1R, MYCN, FAT1, FOXO1, CCNE1, BAP1, RET, FGF4, AURKB, TP53BP1, CDK8, STAT3, FGFR1, PDGFB, IGF1R, BRAF, CDKN2A, MYD88, LTK, FBXW7, HRAS, RAD52, NTRK1, LYL1, SDHC, NF1, AR, AKT2, CCND2, IDH2, MAPK3, CHTF8, FGF3, TSC2, NRG1, STK11, SETD2, ATR, MPL, CD79B, EPHA5, MAD2L2, JAK1, CDKN1B, PIK3R1, SMARCB1, ERBB4, FGFR4, ATRX, STAG2, MEN1, VHL, CDKN2B, RNASEH2B, DOT1L, KEAP1, RNASEH2A, RAD50, MAP2K2, PDGFRB, MDM2, RAD17, RARA, SRC, NOTCH1, EPHA3, RAD51, CARD11, FGFR3, KRAS, PLCG2, AKT1, RICTOR

Column: ccr-24-1948_supplementary_tables_s1-s17_suppts1-ts17.docx-7-gene
Genes (6): RNF168, MLH1, MSH3, HMGB1, TP53, MSH2

Column: ccr-24-1948_supplementary_tables_s1-s17_suppts1-ts17.docx-8-gene
Genes (121): NTHL1, GTF2E2, TOP3A, DNA2, PARP2, DNTT, SPO11, UBE2A, ATR, RBBP8, POLG, ZSWIM7, SETD2, RECQL4, XRCC4, PMS1, CLK2, USP1, HELQ, SMC6, RAD50, XAB2, NBN, CDK12, RAD17, GTF2H4, FEN1, RECQL, GTF2H2, ATRIP, DCLRE1A, PARG, BLM, UBE2B, EME1, NEIL2, NUDT1, WRN, MPG, MAD2L2, PCNA, EXO1, TREX1, RAD18, FANCB, POLK, PDS5B, RFC4, SLX1A, RNASEH2B, SHPRH, ERCC8, PARP3, POLG2, HFM1, FANCI, UBE2V2, PARP4, FANCE, CHTF8, RAD23A, FANCD2, UVSSA, POLQ, GTF2H5, RAD51B, CHEK1, ERCC6, HMGB1, CDK7, NEIL3, EME2, SMC5, MSH5, POLE, MMS19, RAD9A, PARK7, RNASEH2A, DDB1, GEN1, NUDT15, MDC1, TREX2, PER1, MSH4, NEIL1, RECQL5, POLN, BRCA2, RIF1, TOPBP1, RAD23B, H2AX, NUDT18, TP53BP1, CETN2, RAD52, MUS81, FANCA, POLB, POLM, FZR1, CCNH, PRKDC, RAD51, ATRX, PRPF19, PARP1, POLA1, RFC3, PNKP, POLD2, ENDOV, MRE11, APEX1, DCLRE1C, MSH3, XRCC3, DUT, CHAF1A

Column: ccr-24-1948_supplementary_tables_s1-s17_suppts1-ts17.docx-10-Unnamed_0
Genes (10): SOX7, MACC1, PIP4K2A, PRMT1, CHD1L, PARK7, PTK2, TCEAL1, ACVRL1, TACSTD2
